Paper: PMC8722703
Source: Rummagene, which extracts columns of genes from supplementary tables. Genes are given as human symbols even where the study used another organism, and not in the table's order.

Column: fcell-09-794754.nxml--m
Caption: et al., 2021. All the m6A-associated proteins which regulate DNA repair are summarized in **Table 2**  m6A-associated proteins in DNA repairWritersMETTL3Regulate accumulation of the three-stranded R-loopsRegulate the m6A modification in ultraviolet-induced DNA damageDirect the recruitment of Pol κ to the DNA damage sitesMETTL14Suppress ultraviolet-induced skin tumorigenesisKIAA1429ErasersFTOALKBH5ReadersYTHDC1YTHDF2IGF2BP2
Genes (8): ALKBH5, FTO, IGF2BP2, METTL14, METTL3, VIRMA, YTHDC1, YTHDF2
